Source: Rummagene, which extracts columns of genes from supplementary tables. Genes are given as human symbols even where the study used another organism, and not in the table's order.

Genes (45): ITGA8 TGFB1 COL18A1 OGN LTBP4 FBLN5 TGFB1I1 COL4A2 CRIP2 KRT28 CSRP2 NID1 DBN1 FN1 UCP1 COL1A2 NID2 NEDD4 EFEMP1 SLC25A1 UQCR10 TINAGL1 LAMB2 VCAN KRT12 PTGIS AEBP1 SOD2 LAMC1 GNB1 SFXN3 FBLIM1 RAB5C CAPN2 COL4A1 PXDN YBX1 HTRA1 HNRNPA3 CAPZB CALML3 COL15A1 CAT LAMA4 COL6A6
Column: v1.xml-Table_4-Gene

Genes (76): RPLP0 FBLN1 RPL10A BTF3 RPS15A RPL13A FERMT2 RPS19 DYNC1H1 NIBAN1 SFPQ RPL27A FGA RPS28 P4HB COPB2 JPH2 DES ATP5PD TCP1 NUCLEOLIN RPL18A IDH2 DDX1 GLUD1 RPS11 NAP1L1 RPL3 EIF4A1 UGP2 SNRPD3 SRSF10 ARPC1B RBMX SYNPO2 RPL37A TOP1 FGB RPS2 RPL4 RPN2 PDCD4 HNRNPU PPP1R12B RPL21 RPL17 EWSR1 RPL10 RPN1 SLK DDX17 HNRNPL ACTR1A PZP GPX1 RPS10 RPL24 COL12A1 RPS23 RPL7A ATP5PF RPL7 S100A6 MACROH2A1 RPL34 PCBP2 SND1 CORO1C H2AX RPS15 FLNC SPTBN1 RPS20 SEPTIN7 PHB2 CAVIN2
Column: v1.xml-Table_5-Gene

Genes (136): KRT79 TAGLN PARVA LUM EFS RPS3 CLTC RPL35 BGN KRT2 S100A11 LGALS1 RPS27A DCN POSTN ATP5PO RPL11 RPS13 SERPINH1 HADHB H1-5 TPM1 VIM RPSA IQGAP1 SMTN RPL18 BCAR1 PDLIM3 ACAA2 KRT16 COL1A1 KRT5 KRT19 YWHAZ ANXA1 ACTN4 NACA ACTA1 GAPDH HNRNPK COXFA4 VDAC2 KRT75 DECR1 PKM JUP LMCD1 ALB ANXA2 LMOD1 ATP5F1C KRT14 HADHA GSN RPL27 TUBB2A UQCRC2 SLC25A5 FBN1 CAP1 COL6A2 RPLP2 RRAS TGM2 LPP SRSF7 ARF3 CYB5R3 HNRNPA2B1 COL14A1 KRT17 PPIA RACK1 RPL19 RPS8 PRELP ANXA6 CSRP1 CAPZA2 H1-4 RPL12 ARG1 RAN TPM2 FHL1 EEF2 EIF5A TXN TLN1 HSPA5 RPL6 FLNA PPP2R2A KRT77 ANXA5 SPTAN1 DSP ACTR3 TUBB TRA2B LMNA SRSF1 COL6A1 ACTN1 CDC42 ATP5MF RPS7 CNN1 DPYSL3 RPS6 AQP1 KRT8 LMNB1 RPS9 HSPB1 DSTN CALM1 CAVIN1 KRT1 MYL12B PPP1R12A EHD2 VCL AOC3 RPS16 CFL1 MYL9 UQCRFS1 SLC25A4 ATP5F1A GDI2 PDLIM7 RPL22 PGM5 TUFM
Column: v1.xml-Table_6-Gene

Paper: PMC13367294
